Paper: PMC3285513
Source: Rummagene, which extracts columns of genes from supplementary tables. Genes are given as human symbols even where the study used another organism, and not in the table's order.

Column: NIHMS352868-supplement-1.docx-0-Gene
Caption: detected in the 1000 Genomes project data, while 35 were unique to this study (**Supplementary Table 1**)
Genes (6): ERBB3 IKZF4 PA2G4 RPL41 RPS26 ZC3H10
